Gene lists read by software from the paper's tables and supplementary files (Rummagene). Names were converted to human gene symbols, whatever the organism studied; row order is not kept.

Genes (8): EGF, FGF10, FGF7, FGF8, GDNF, HGF, IGF1, VEGFA
Column: JST2011-869281.nxml--Ligand
Caption: in kidney development include EGF, FGF7, FGF8, FGF10, GDNF, HGF, IGF1, PDGF-B, and VEGF (**Table 2**)  Ligands of receptor tyrosine kinases with demonstrated functions in kidney organogenesisEGFFGF7FGF8FGF10GDNFHGFIGF1PDGF-BVEGF

Paper: PMC3100575
